Gene lists read by software from the paper's tables and supplementary files (Rummagene). Names were converted to human gene symbols, whatever the organism studied; row order is not kept.

Genes (9): HMOX1 GAPDH CD40LG ICAM1 SELE TF CD40 CCL2 VEGFA
Column: 12950_2024_387_MOESM2_ESM.docx-0-Genes

Paper: PMC11191181
